Paper: PMC4537015
Gene lists read by software from the paper's tables and supplementary files (Rummagene). Names were converted to human gene symbols, whatever the organism studied; row order is not kept.

Column: oncotarget-06-13295.nxml--Down-modulated_genes
Caption: To identify miR-659-**3**  Genes specifically modulated by treatment with miR-659-3p mimic, known to be differentially expressed by BM-infiltrating cells and primary tumorsOXCT2PAQR8PHYHD1PRCDRAB6BRALARNASELSEPT4SIRT3SLC16A11STON1TFF1THBS2USP27XUSP47VWA1ZNF652
Genes (25): AGO2, ARHGAP15, CDC20, CDK4, CNOT1, EIF4B, GET3, GTSE1, KIF4A, MAP2K3, MAPK14, ORM2, PIGA, POC1A, PPP2R2A, PRAM1, RHOA, SBNO1, SMC1A, SNRPA, SP1, STXBP2, UBE2S, VPS25, ZDHHC3

Column: oncotarget-06-13295.nxml--Up-modulated_genes
Genes (33): ADGRL3, ADRA1B, AHCYL2, AKT3, AQP1, ATP2B4, BCL2, CACNG3, CACUL1, CCL14, CCN1, CGNL1, CIMAP1D, CNKSR3, COL27A1, CXCL14, DST, FLT4, GABRE, GFOD1, GIMAP5, HEY1, HSPA4, IKZF4, IRF2BP2, KCNJ8, LRRC32, LYZL1, MCAM, MOB3B, MYOG, NKD2, OLFM1

Column: oncotarget-06-13295.nxml--Unnamed_2
Genes (17): OXCT2, PAQR8, PHYHD1, PRCD, RAB6B, RALA, RNASEL, SEPTIN4, SIRT3, SLC16A11, STON1, TFF1, THBS2, USP27X, USP47, VWA1, ZNF652
